Gene lists read by software from the paper's tables and supplementary files (Rummagene). Names were converted to human gene symbols, whatever the organism studied; row order is not kept.

Genes (6): CGA, SFXN1, MPG, GGT1, GAA, GLS
Column: srep08153-s1.pdf-9-Triplet
Caption: Supplementary InformationSupplementary Information

Genes (10): QPCT, CAT, FLVCR2, SERPINA1, SFXN1, UGT8, FBN2, GUCY2C, ATM, GLYAT
Column: srep08153-s1.pdf-27-CTT
Caption: Supplementary InformationSupplementary Information

Genes (12): GLS, TGM2, QPCT, TSHZ1, UGT8, DOCK11, GUCY2C, GLYAT, MPG, ATM, ITGA2B, SFXN1
Column: srep08153-s1.pdf-28-AAT; srep08153-s1.pdf-43-CAA
Caption: Supplementary InformationSupplementary Information

Genes (11): TAT, CAT, SERPINA1, TGM2, FBN2, SFXN1, GCA, MPG, AGA, ATM, PCYT1A
Column: srep08153-s1.pdf-33-TCC
Caption: Supplementary InformationSupplementary Information

Genes (9): GLS, SERPINA1, TAT, GUCY2C, PCYT1A, AGT, FBN2, MPG, ATM
Column: srep08153-s1.pdf-34-AAC
Caption: Supplementary InformationSupplementary Information

Genes (9): FLVCR2, GUCY2C, ATM, CAT, SFXN1, UGT8, GLYAT, FBN2, SERPINA1
Column: srep08153-s1.pdf-42-GCT
Caption: Supplementary InformationSupplementary Information

Genes (8): AGA, FBN2, TSHZ1, GAA, GCG, GGCT, AGT, FLVCR2
Column: srep08153-s1.pdf-49-ATA
Caption: Supplementary InformationSupplementary Information

Genes (12): GGT1, GAA, TSHZ1, CGA, GLYAT, ITGA2B, FLVCR2, ATM, CAT, QPCT, FBN2, GCA
Column: srep08153-s1.pdf-63-GAG
Caption: Supplementary InformationSupplementary Information

Genes (12): MPG, SERPINA1, TSHZ1, QPCT, SFXN1, GLYAT, GLS, TGM2, GUCY2C, UGT8, ATM, DOCK11
Column: srep08153-s1.pdf-65-CCT
Caption: Supplementary InformationSupplementary Information

Genes (10): DOCK11, QPCT, GLS, MPG, ATM, PCYT1A, FBN2, GUCY2C, GLYAT, TAT
Column: srep08153-s1.pdf-71-TAC
Caption: Supplementary InformationSupplementary Information

Genes (10): CGA, DOCK11, SERPINA1, QPCT, UGT8, TGM2, FBN2, FLVCR2, GLS, MPG
Column: srep08153-s1.pdf-72-TTC
Caption: Supplementary InformationSupplementary Information

Genes (12): FBN2, GGT1, CGA, GCA, CAT, GAA, MPG, QPCT, ITGA2B, TSHZ1, GLYAT, ATM
Column: srep08153-s1.pdf-78-CCT
Caption: Supplementary InformationSupplementary Information

Genes (10): QPCT, UGT8, ATM, CAT, GUCY2C, PCYT1A, GLS, SERPINA1, FLVCR2, FBN2
Column: srep08153-s1.pdf-79-CTT
Caption: Supplementary InformationSupplementary Information

Genes (11): GLYAT, DOCK11, TSHZ1, GLS, UGT8, QPCT, SFXN1, GUCY2C, ATM, MPG, TGM2
Column: srep08153-s1.pdf-80-AAT
Caption: Supplementary InformationSupplementary Information

Genes (10): GCG, GLS, MPG, SFXN1, GUCY2C, TAT, AGT, FLVCR2, ITGA2B, GLYAT
Column: srep08153-s1.pdf-85-CTT
Caption: Supplementary InformationSupplementary Information

Genes (11): TSHZ1, AGT, FBN2, FLVCR2, ATM, GAA, GCG, AGA, GGCT, CGA, GLYAT
Column: srep08153-s1.pdf-86-GAC
Caption: Supplementary InformationSupplementary Information

Paper: PMC4311259
